Paper: PMC7131892 (part 72 of 222)
Gene lists read by software from the paper's tables and supplementary files (Rummagene). Names were converted to human gene symbols, whatever the organism studied; row order is not kept.

Column: NIHMS1554664-supplement-Sup_DataSet_4.xlsx-GO_ADHD_FB-Unnamed_79
Genes (61): ACTA2, ACVR1, ADAMTS12, AQP6, BAIAP2L2, BMPR1B, C1QTNF2, CARS1, CASP1, CD3D, CDO1, CEP164, CHAC1, CPSF3, CSE1L, CST3, DDX5, DHX34, DOP1B, DSG4, EIF3F, EIF4A3, EMG1, FASTK, FMN1, FZD1, GBP1, GNAI2, HAAO, HIP1R, INSIG1, JPH1, KANK1, KCNC1, KCTD17, KMT2B, LEP, LUZP1, MAP3K21, MAPKAPK3, MCOLN1, MPL, NMT1, NTRK3, OPRD1, PLA2G4A, RANBP17, RBM25, RPGRIP1L, RPL5, S100A16, SIX1, SMAD4, SYNE3, TICAM1, TNP1, TRIM24, TWF2, VMA22, ZNF205, ZPBP2

Column: NIHMS1554664-supplement-Sup_DataSet_4.xlsx-GO_ADHD_FB-Unnamed_80
Genes (60): AANAT, ACVR2B, AP1M2, ATP6V1E1, B4GALT2, BMP5, BRIP1, CADM2, CEP126, CETP, CPLANE1, CSPG5, DUOX1, EGFR, EIF4E1B, EZH1, FNDC3A, GPD1L, HIF1A, HIP1R, HNRNPK, HYAL3, IFT20, IGSF22, IL7R, IPO7, KATNB1, LEF1, LOXL3, LYN, MAML1, MYO1B, NDFIP1, NEUROG3, NOP2, NOS3, NRDE2, P2RX1, PEX6, PLA2G2D, PPAT, PRDM7, PRDX1, RAB11A, RAB29, ROBO1, RYR1, SDC4, SIRT3, SLC26A4, SLC2A12, SLC39A14, SLC39A3, SP1, STX17, TRMT1L, TTC21B, UBE2B, USP20, VPS54

Column: NIHMS1554664-supplement-Sup_DataSet_4.xlsx-GO_ADHD_FB-Unnamed_81
Genes (58): ACAN, AKT1, ALDH7A1, AMBRA1, APOC1, BHLHE41, CDK12, CDKN1A, CHD7, CHRNB4, COL2A1, CSPP1, CTNNA3, DDX60, DHRS3, DMPK, DSCAML1, EFNB2, EPHA1, FGF9, HDAC5, INSIG1, JUND, KCNMB2, KDM4B, MDN1, MLH3, MPST, MYO7A, NUP62, OVCA2, PAK1, PDCL, PER2, PIK3R3, PLCL1, PMP22, PNPT1, POLR3GL, PRKAG3, RAB32, RAB5A, RETREG3, ROR2, RPS6KB1, RUNX2, SLC26A3, SLC34A1, SLC39A1, SLC4A11, SLC8A3, SMNDC1, SNX9, SOX11, TNFAIP3, VNN1, WNT6, ZP3

Column: NIHMS1554664-supplement-Sup_DataSet_4.xlsx-GO_ADHD_FB-Unnamed_82
Genes (58): ADRB2, AMIGO1, ANO1, ARRB1, BATF3, BBC3, BDKRB1, CBLC, CDA, CHRNE, CNOT12, DNA2, EIF5AL1, ENTPD6, EPHA4, EYA4, FGF23, FMNL1, FOXC2, FOXO3, GPS2, GPT2, HCN4, ID2, INPP5K, IRF1, LIF, METTL25, NT5C3A, NUP153, P2RX7, PASK, PHF12, PTPRF, RAB14, RAB1A, RAPGEF2, RBFOX3, RP1, RPL23, SALL1, SERPINA5, SGK1, SLC2A13, SLC39A5, SREBF2, SYBU, TARS1, TF, TRPM4, TRPV4, TTLL5, TUFM, TULP4, VANGL2, WBP4, WNT9A, YIPF2

Column: NIHMS1554664-supplement-Sup_DataSet_4.xlsx-GO_ADHD_FB-Unnamed_83
Genes (57): ACVRL1, ASH2L, ASPG, ASS1, BARHL2, BMP4, CATSPER4, CD40, DLX2, EDNRA, EIF3K, ESR1, FSCN2, GHRH, GRIN2D, GUCY2D, HNRNPA2B1, HNRNPF, HSPBP1, JHY, LLGL1, MACROH2A1, MALRD1, MAX, MRM2, NDRG1, NFKB1, NLRP12, NME5, NOG, OSR1, PAK1, PCDH9, PGLYRP3, PIGZ, PLCE1, PODXL, PRKAA1, PTBP3, RBM15, RHOQ, RRAS, RYR2, SCARB2, SCNN1A, SFRP1, SGCA, SLC23A2, SLIRP, SMARCAL1, STK25, SYT9, TNR, TRPC3, UNC13A, VPS51, ZNF831

Column: NIHMS1554664-supplement-Sup_DataSet_4.xlsx-GO_ADHD_FB-Unnamed_84
Genes (56): AKT3, ALDH1A2, ARFIP2, ATL2, ATM, ATP13A1, CHMP2A, DDX54, DLX1, DNMT3A, DUOX2, DUSP10, EHD1, EIF2S3B, EPAS1, FLRT1, FXYD3, FZD4, GABARAPL1, GNAI2, GUCA1C, JPH4, KLC3, NR1D1, NSD2, NSUN5, NTSR1, NUP85, PARK7, PATJ, PCBD1, PCDH17, PCSK6, PDE9A, PIF1, PPARG, PTH, PTPN22, RAB14, RAB25, RANGRF, RBM4, ROBO2, SHTN1, SLC46A2, SMU1, SNAI1, SNAPIN, SPINK14, STK3, SUCNR1, TBC1D30, TBX1, VPS26B, XIRP2, XRN1

Column: NIHMS1554664-supplement-Sup_DataSet_4.xlsx-GO_ADHD_FB-Unnamed_85
Genes (56): ACVR1, AIF1L, AURKC, AVP, CCND2, CDK18, CEP164, CLK2, CLTB, CPNE9, DHX38, EIF3C, EQTN, FOXJ1, GNA13, GPT, HIP1R, INPP5K, KLF2, LHB, LRRFIP1, MAP2K6, MED1, METTL8, NCBP2, NEU3, NKX2-3, OPRD1, PCDHB13, PEMT, PIK3CG, PITPNM2, PLBD1, PPARGC1A, PRDM12, PRKAA1, PRRX1, RGS3, ROBO2, RSPH4A, RYR3, SFRP2, SLC14A2, SLC22A17, SLC25A27, SNRPD2, SOD1, TAOK2, TGFBR2, TMEM201, TOB1, UBQLN1, VPS33A, VTI1A, WEE2, ZEB1

Column: NIHMS1554664-supplement-Sup_DataSet_4.xlsx-GO_ADHD_FB-Unnamed_86
Genes (56): AGO2, AMH, APP, ARID2, ARL1, CAV1, CD80, CDHR4, CEP126, CHD5, CPNE1, CRELD1, DNAJB2, DSTYK, EIF4A3, EIF4ENIF1, ERN1, FBXO38, FZD2, GATA6, GPAM, GZF1, HTRA2, INPP5K, KDM4B, KYAT1, LAMA5, MASTL, MMP16, MYH1, MYO18A, NEK2, NR4A3, NUP98, OSBPL8, OXT, PDE6B, PDE6H, PID1, PTPN12, PTPRJ, RAB20, RAP1A, RPL23, SDC3, SNAP25, SNRPB, SPINK13, SYT4, TBCB, TGOLN2, TRIM28, TRPM7, TULP1, VEGFC, WDR75

Column: NIHMS1554664-supplement-Sup_DataSet_4.xlsx-GO_ADHD_FB-Unnamed_87
Genes (56): ALX3, ARHGEF2, ARK2C, ASS1, BIRC6, BRF1, CAPN3, CCR2, CDC42EP1, CHRM2, CILK1, COG6, CORO1C, DAB2, DARS1, DDX27, DQX1, ETV2, FER, FSD1, GIT2, GNAT2, GTF2H1, HEYL, HOXA3, HTR2A, INO80, KL, LDHA, MAP1LC3B, MYH3, MYO5A, NF1, OVOL2, PAH, PCDH18, PDCD4, PEMT, PGLYRP4, PHB2, PIK3CA, POLR2A, PRLHR, RASL11A, RGS4, RPS6KA1, SDK1, SLC26A4, SLC5A10, SLC6A3, SMO, SNRPB2, SOHLH2, SPINK8, USP44, ZNF304

Column: NIHMS1554664-supplement-Sup_DataSet_4.xlsx-GO_ADHD_FB-Unnamed_88
Genes (56): ACVR2A, ADCYAP1, AGXT, AP2A2, APC, APPL1, ARHGAP32, BMPR2, CARM1, CCR6, CDC20, CHD4, CORO1A, CRB1, CXCL12, DERL1, DOCK7, FARSB, FOXO1, G3BP1, HNRNPR, HOXA10, HOXB8, HYCC1, ITGB8, JAK2, MAX, MBTPS1, MYL4, MYOD1, NFE2L2, NMU, NODAL, P2RX4, PDCD6, PITX2, PLXNB2, POSTN, PRMT7, PTK2B, RAB3D, RAC2, RBM11, RPAIN, RPP40, SGK1, SLC26A3, SLC34A1, SMAD4, STT3B, TBC1D30, TCEA1, THY1, TMEM87B, TUBA1B, VLDLR

Column: NIHMS1554664-supplement-Sup_DataSet_4.xlsx-GO_ADHD_FB-Unnamed_89
Genes (52): ABCC6, ABL1, ADAMTS9, ANXA1, AP4B1, APOE, ARHGAP22, ARHGEF4, ARRB2, ASH2L, BHMT2, BRAF, CARNS1, CBLIF, CCN1, CDH23, CIB2, CITED2, CPEB1, CRYAB, DCHS2, DNAH11, FLT3, HMX2, LRRC4C, MBIP, MMP14, MT4, NR1D1, PACRG, PAIP2, PARK7, PCDH17, PIWIL1, PKLR, PLA2G12A, PLAA, PTCH2, RAB38, RALY, RARA, RCSD1, RFX4, SHPRH, SLA, SLC18A3, SNF8, TEX14, TRPM6, WARS2, WDR45B, WNT2

Column: NIHMS1554664-supplement-Sup_DataSet_4.xlsx-GO_ADHD_FB-Unnamed_90
Genes (54): ANXA1, ARRB1, ASF1A, BTBD8, CLIP2, DDX31, DNAJB6, EIF6, FDX1, GINS4, HDAC1, INHBA, IRF3, LCN6, LCP1, LEFTY2, LSM8, MAPK1, MICU1, MYBPHL, NEK9, NME5, NUBP1, P2RX3, PAK1, PAK4, PCDHB11, PEMT, PHF10, PHYKPL, PIGT, PITPNM3, PRKCD, PRLHR, PROX1, PTPRR, RAB22A, REN, RGS5, RNF2, RPF1, RPS26, RSPH4A, SERPINF1, SLC37A3, SMG1, SNAPIN, SNX14, TBX20, TMEM165, TRAPPC10, TRIM28, TRMT1L, WDR19

Column: NIHMS1554664-supplement-Sup_DataSet_4.xlsx-GO_ADHD_FB-Unnamed_91
Genes (53): AKAP12, ARHGEF2, ARL6, CALCA, CASP1, CCDC47, CILK1, CNGA3, CNKSR3, DCUN1D5, DDX4, DLG5, DNM1, DYRK1A, EBNA1BP2, EIF5AL1, EREG, FOXP2, GDF7, HEY1, HGSNAT, HMOX1, HMOX2, IRGC, JUND, KCNIP2, KIF18A, KMT5C, LFNG, LYST, MIP, MYH4, MYO6, OPN4, PCDHA8, PKN1, POLR1B, PTK2B, RAC1, RAN, RGS16, RNF8, RNPS1, SATB2, SHMT1, SLC17A6, SLC45A3, SNRPN, STX6, VPS11, VPS36, WNT2B, WNT9B

Column: NIHMS1554664-supplement-Sup_DataSet_4.xlsx-GO_ADHD_FB-Unnamed_92
Genes (50): AGAP3, ANKRD7, AP2A1, ARF1, CAMKMT, CCL7, CEMIP, DGKQ, DLX1, DTD1, DUOX1, DVL1, EEF1G, FEZF1, FLVCR1, GCC2, GLDC, GRID2, IVNS1ABP, LMO7, LRP4, MAPDA, MBOAT7, MEN1, MYL2, NCKAP1L, NOS3, NPHP3, NPY, NSUN4, ONECUT2, PAEP, PCDHA5, PCDHB8, PIK3CA, PINK1, PVALB, RAB1A, RPL27, RPS6KC1, SLC5A11, SLC7A8, SMARCA5, SPTBN5, SRF, STX5, TAF4, TBCC, TEP1, UCHL1

Column: NIHMS1554664-supplement-Sup_DataSet_4.xlsx-GO_ADHD_FB-Unnamed_93
Genes (51): ACVR2A, AGO3, ATP13A2, CASP2, CCL8, CHD1, COG3, CTH, DAB2IP, DARS2, DGKQ, EIF3A, FLCN, FRS2, GIP, GRK7, HOXD9, IGF2R, IHH, INHA, INHBA, IPO8, KCNA1, KCTD17, LSM7, MACROH2A1, MBD2, MYO7A, NME5, PCDHA4, PCDHB10, PDE1B, PDGFRA, PGM2, PIPOX, PLA2G5, PNPT1, PPFIA1, PRICKLE1, RAB17, RALB, RIT2, SFRP2, SLC22A17, SLC30A4, SLC5A6, SRD5A1, STH, TBX2, TRIM28, TRIM46

Column: NIHMS1554664-supplement-Sup_DataSet_4.xlsx-GO_ADHD_FB-Unnamed_94
Genes (49): AHI1, ARL6, ARRDC4, BMAL1, C12orf57, CCL1, CER1, CIT, CRHBP, DBH, DCTN5, DPYSL2, E2F8, EMG1, FASLG, GLB1, GTF3C3, HCN4, HIF1A, HK2, KAT2B, LSM4, LZTS2, MIMS2, MOV10, MYOG, NFATC1, NR5A1, NUDT1, PAIP2, PCDHA2, PPEF2, PRKAR2A, RAB5A, RAC1, RHOBTB3, RRAS, SLC25A21, SLC27A1, SLC3A1, SLCO2B1, SNCA, SPOCK1, TAF1L, TAOK1, TGFBR2, THUMPD3, TNS4, TRPA1

Column: NIHMS1554664-supplement-Sup_DataSet_4.xlsx-GO_ADHD_FB-Unnamed_95
Genes (50): AAR2, AFMID, ASAP1, ATG3, BMP4, CALB1, CHRNA2, CRB2, CTCFL, DGCR8, EFR3A, FAM20A, FANCI, FGFR4, FLOT2, FOXP1, GABRP, GLI3, GNAT1, GTF2H2, HEATR1, ITGAV, KLF16, LMTK2, LY9, MC3R, MYC, NIPBL, NPHP3, NUDT9, NUMA1, PCDHA1, PKN1, PTPN22, RARA, RASSF9, RBPJ, RDX, RHOJ, SH3RF2, SLC37A1, SLC8A3, SMPD4, SMYD5, SRF, STAR, TDRD9, TRPC3, TUBD1, TXNDC12

Column: NIHMS1554664-supplement-Sup_DataSet_4.xlsx-GO_ADHD_FB-Unnamed_96
Genes (50): ABCG5, ACVR1C, AKAP6, AP1G1, AP1G2, ATG12, BDKRB1, CDK5RAP3, CENPA, CEP70, CEP89, CERT1, DTD2, DUOX2, DUSP2, DYNLT1, FCF1, GUCA1C, HYKK, INPP5K, JPH1, LUZP1, MAPKAPK2, MYOF, NEUROD4, NOTCH1, PDE7B, RABEPK, RHOT1, ROPN1B, RPS2, RRAS2, SETDB2, SLC12A5, SLC2A6, SLC7A4, SNRPA1, SOX9, SUPV3L1, TBXT, TCP11, TENM3, TFAP2A, TGFBR1, THAP1, THY1, TIMM17A, TNFAIP3, WBP2, YWHAE

Column: NIHMS1554664-supplement-Sup_DataSet_4.xlsx-GO_ADHD_FB-Unnamed_97
Genes (50): AKTIP, ANXA1, ARHGEF26, ARRB2, ATXN1, BBS7, C21orf91, CC2D1A, CD40, CLVS2, CRISP1, CSPG4, DNAH1, EIF4A2, ENPEP, EXOSC8, FGF19, GNG13, GOLGA1, GRK4, IDO2, LGALS3, LHX3, LMTK2, MED1, NASP, NMU, PCDHA13, PDCD4, PDE4D, PIK3C2G, PINK1, PPARGC1B, RGS20, RNASE1, ROBO1, RUNX2, SHH, SLAIN2, SLC25A1, SLC39A14, SOD1, STAT1, SULF1, TIMM10, TPTE2, TRIM32, TRMO, TSHZ3, VAMP2

Column: NIHMS1554664-supplement-Sup_DataSet_4.xlsx-GO_ADHD_FB-Unnamed_98
Genes (49): ADAMTS12, ATF2, BRAF, C9orf72, CAMK2N1, CCDC88A, CD36, CDK5, CMTR1, DDX19B, DMPK, DNAH1, DUOX2, EREG, FEM1A, FOXA2, GATA3, GSC, HELLS, HIBCH, IL2, IQGAP1, KHDC4, KIF13A, KMT5C, MAN1B1, MTTP, NPY, NSUN5, NTSR1, NUP155, OSR2, PCDHAC2, PIK3C2B, PLA2G3, RGS10, RILP, SLC45A1, SMAD6, TES, TNFSF14, TRMT1L, TRPM2, TRPV4, TUBA4A, WNK4, WNT1, WNT7A, ZFPM2

Column: NIHMS1554664-supplement-Sup_DataSet_4.xlsx-GO_ADHD_FB-Unnamed_99
Genes (49): ADM, AKT1, APP, ATF3, AVP, BBC3, BHLHE40, BMP4, CCDC88A, CHD7, CTNNBL1, DMTN, DNAH6, DPF2, DYNLRB1, DYRK2, GABARAPL1, GBA1, GIPC1, GNG11, HSPH1, KL, LAMTOR1, LMO7, LRP8, MDFIC, PCDHAC1, PEA15, PELO, PIWIL1, PLEKHA1, QRSL1, RECQL4, RHCG, RPL5, SAXO6, SEPTIN12, SLC16A8, SMAD3, SMAD5, STRA6, TAT, TGS1, THRA, TJAP1, VAX2, WDR81, WFS1, WNK2

Column: NIHMS1554664-supplement-Sup_DataSet_4.xlsx-GO_ADHD_FB-Unnamed_100
Genes (49): ALKBH8, ARL3, ATP1A3, BAG2, BBS4, BMP3, BMP4, CCR7, CHID1, CLU, CTNNB1, DBH, DDO, DNAH6, DRD2, DUSP19, EIF4A1, ELMOD3, EXOSC2, FEZ1, FGF12, FGF8, FZD1, GNGT1, HDAC1, HEG1, HOOK3, IMPA1, LCP1, MELK, MEN1, PCDHA11, PKMYT1, PRKCI, RAB30, RPAP2, RPL11, SLC2A5, SLC6A3, SOX9, SRRM1, STC1, STIM2, TBX3, THRA, TM9SF4, TSPO, TXN, ZCCHC14

Column: NIHMS1554664-supplement-Sup_DataSet_4.xlsx-GO_ADHD_FB-Unnamed_101
Genes (49): ADM2, APOL1, APPL2, ARF3, ASH1L, ATP1B1, BCL10, BMP6, BRAF, CARM1, CEP104, FUCA1, GNAI1, GREM1, GRIN2D, HFM1, HOGA1, KIF20A, KSR1, MAP2K1, MRM2, MTRFR, NDUFS4, OSBPL1A, OXT, P2RX3, PANK2, PCDHA10, PIP4K2A, PLCE1, PPDPF, PPP1R9B, PRMT1, PRPF38B, RANBP6, RGS18, RNF149, SHOX2, SKIL, SLC12A5, SLC2A2, SORL1, SOX11, SSX2IP, THUMPD2, TNFRSF10B, TNNC1, TNS3, TTBK2

Column: NIHMS1554664-supplement-Sup_DataSet_4.xlsx-GO_ADHD_FB-Unnamed_102
Genes (49): AGO2, ARL6, CCKBR, CCND1, CDK12, DAND5, DHX30, DRD3, FOXA2, FOXP2, FRAS1, GDF6, GNAZ, HAMP, HCN1, HTR2A, KIF17, KLF2, KLF4, MAPK8IP1, MARCHF9, MKKS, NCK1, PAQR3, PCDHA12, PDC, PDGFRA, PKLR, PPBP, PRODH2, RAC1, RBM17, RIPK3, SFPQ, SGSH, SIX3, SLC25A17, SMARCAD1, SPOPL, STAU1, SYTL1, TACR1, TAPT1, TBC1D10B, TET1, TFAP2A, TRAPPC8, WDPCP, WDR45B

Column: NIHMS1554664-supplement-Sup_DataSet_4.xlsx-GO_ADHD_FB-Unnamed_103
Genes (48): ANK2, APTX, ARHGAP35, ARID1A, ARPC5L, ATP13A1, BICD1, BIRC2, CALCA, CLN5, DAPK3, DDX27, DHX57, DNAH1, ENPEP, GAD1, GPC6, GPR161, GRB7, HSP90B1, KLB, KLF15, LGR5, METTL5, NAPB, NKX2-2, NODAL, NUP54, PCDHGA12, PLPPR5, POLR3F, PRDM5, PRKCD, PRPF38A, RAC2, REN, SIX2, SKP2, SLC10A1, SMO, SSX2IP, STK33, STX8, SUMO1, TBC1D20, TNFSF10, WIPI2, ZFPM1

Column: NIHMS1554664-supplement-Sup_DataSet_4.xlsx-GO_ADHD_FB-Unnamed_104
Genes (47): AGAP2, BMP2, CBL, CENPF, CNGA3, CORO1A, CYP27B1, DNAH6, DUSP7, EGFR, ETFBKMT, ETV6, FZD1, FZD2, GCNT3, GPD1, HELQ, HOXB9, HOXD10, IGHMBP2, KALRN, KIF17, KIF5B, NECTIN2, NEK2, NMT2, PAK4, PCDHGB6, PDE4B, PDGFD, PIK3CG, PINK1, PIP5K1A, PLTP, PPP3CA, RDX, RFT1, RGS2, RIPK3, RNF112, RPP40, SCAMP2, SMARCC2, SNAI1, SYNCRIP, SYTL1, YWHAH

Column: NIHMS1554664-supplement-Sup_DataSet_4.xlsx-GO_ADHD_FB-Unnamed_105
Genes (48): ACTR2, AEBP2, AFDN, ATP13A2, BMP4, CAV1, CCDC181, CCT4, CDKN2A, CHST11, CRB2, CYP27B1, DGKQ, EEF1E1, FURIN, GAD1, HNRNPA1, IFT46, IQGAP1, LARS1, LATS1, LYG2, MAPK3, METTL21C, MOS, MYO10, NKX2-5, P2RY12, PCDHGA7, PIGC, PIGK, PRELID3B, PRICKLE1, PRKCA, RAB2B, RAD54L2, RB1, SHANK1, SIX1, SKI, STAG1, TMEM144, TMOD2, TNNI3K, TOP2A, TRPV4, WASHC2C, WNK2

Column: NIHMS1554664-supplement-Sup_DataSet_4.xlsx-GO_ADHD_FB-Unnamed_106
Genes (47): ASCL1, BCL11B, CENPF, CHRNB4, CHST4, DACT1, EPO, FGD2, GCSH, GLI1, GTPBP3, HMGN3, HOXC5, HRH3, HTR2B, IL1B, ITGAV, KCNA1, MAP3K11, MT4, NOG, NPAS1, PAQR3, PCDHGA11, PDE2A, PEX5, PIWIL1, PRKAA1, PTAFR, RARA, RGS12, RMDN2, RPS3, SLC45A2, SLC5A12, SMAD4, SNX27, SRD5A1, SRSF1, TBC1D10C, TCF12, TFR2, THUMPD3, TMOD2, VPS11, WDR35, WRN

Column: NIHMS1554664-supplement-Sup_DataSet_4.xlsx-GO_ADHD_FB-Unnamed_107
Genes (48): ABHD6, ARHGAP24, ARHGEF2, BCL2L12, CDK8, CDKN1B, CRHBP, CXCL12, DCUN1D2, DDX21, DNAH7, DPM2, FSHB, GNA12, GTF3C4, HBZ, HYAL3, IFT46, JDP2, LILRB2, MSX1, NARS1, NDRG2, NUBP1, NUP58, OSBPL10, P2RY1, PCDHGB4, PEAK1, PRKCI, PTPRO, RAB6A, RAN, REN, SATB2, SLCO4A1, SMAD4, SMO, SP3, TBX1, TERT, TNNT2, TP53, TPCN2, TRA2B, UNC13A, VDR, VPS53

Column: NIHMS1554664-supplement-Sup_DataSet_4.xlsx-GO_ADHD_FB-Unnamed_108
Genes (48): ATP5IF1, BMP10, CBX8, CCN2, CDH23, CLTC, DMRT2, DPYD, DSTYK, EEFSEC, FBXO4, FGF5, HMOX2, HOXD10, KIF21B, LILRB2, MCM7, MFSD8, MLH3, MYO10, MYO1D, NTSR1, PCDHGB7, PFKM, PML, PNMT, POLR1B, PRMT7, PRPF4, PTPN6, PYY, RHO, RYK, SCARB2, SLC35A1, SLIT3, SNTG1, SPRED1, STAR, TRAP1, UBE2B, VDR, WDPCP, WDR35, WNT10B, YARS1, YES1, ZFHX3

Column: NIHMS1554664-supplement-Sup_DataSet_4.xlsx-GO_ADHD_FB-Unnamed_109
Genes (48): AGTR1, AKAP6, APP, ARHGAP26, CCNA1, CDHR1, CEMIP, CLK2, DCLK1, DLL4, DNAH7, DNMT3A, DNMT3L, DTD1, FABP5, FGF2, FOS, FSTL1, GJA1, GLP1R, HOXB2, IRF8, KIF17, KIF3A, MBTPS1, METAP1, MICU1, MYL12B, NAV2, NPHP4, NUP107, ONECUT2, PARVG, PCDHGA3, PDLIM4, PHETA2, PLXNB1, PPIL1, PRELP, RAB25, ROBO2, SLC17A9, SMAD4, SMPD1, TP53INP1, TRAF2, TRIP12, TUT4

Column: NIHMS1554664-supplement-Sup_DataSet_4.xlsx-GO_ADHD_FB-Unnamed_110
Genes (48): AGO3, AKT1, ANGPT1, ANP32E, AQP7, ATAD2B, AVP, BBOF1, BET1L, CARM1, CASQ2, CCDC181, CCL7, CCR6, CLVS2, CPLANE1, CPLANE2, CSMD3, CSNK1G2, DDX19A, DHX34, DMXL2, DOP1B, EGF, ELL3, GM2A, GPER1, HEYL, INVS, IQGAP1, JUN, JUNB, KRAS, MAPK7, MAPKBP1, MYOD1, PCDHGA9, PPARD, PPARGC1B, PPP1R1B, PTPRJ, RARA, RORC, SLIT2, SMAD2, TEX15, THY1, TPP1

Column: NIHMS1554664-supplement-Sup_DataSet_4.xlsx-GO_ADHD_FB-Unnamed_111
Genes (48): ADAMTS16, ADCK2, AGAP3, AMPD3, AQP3, AZIN2, BBOF1, CCL8, CDH13, CDK5, CDKN2D, CHD3, DUSP18, EMG1, ERBB4, FKBP1B, FOXA1, FOXC2, GAK, GDF9, HELLS, MAPK14, OGA, OTOA, P2RY6, PAK1, PAN2, PARVA, PCDHGB3, PDE4D, PIK3C2G, PIP4K2C, POGZ, PRDM16, PRKAA1, RNF20, SLC30A4, SLC52A3, SLC6A1, SPIRE1, STMN1, SYT4, SYT8, TIMM29, TTLL5, YWHAB, ZC3H8, ZCRB1

Column: NIHMS1554664-supplement-Sup_DataSet_4.xlsx-GO_ADHD_FB-Unnamed_112
Genes (46): AGO4, AKTIP, BCL2L2, BMP5, BRAF, CA2, CCL1, CHD7, DENND5A, DRD2, ENY2, EPHB2, ERN1, GATAD2B, GOLPH3L, HES6, IL2RA, INTS11, IRAK2, IRX5, KCNIP2, KLHL3, KRAS, MNX1, MTMR6, NEK2, NUDT16, OXT, PHB1, PTEN, RERE, RNASEL, RPS2, SETDB1, SH3RF2, SHOX2, SLC26A2, SNRPF, STC2, SYT4, TBXT, TGFB3, TSC1, TTLL5, TWF1, ZBTB14

Column: NIHMS1554664-supplement-Sup_DataSet_4.xlsx-GO_ADHD_FB-Unnamed_113
Genes (47): AGXT, ASAP1, ATG16L2, BMPER, BMPR2, CCNH, CD300A, CDCA5, CER1, CLTC, DGCR8, DMTN, EPO, ETS1, FERD3L, FGF7, HNRNPA1L2, HOOK1, ITGB1, KCNJ5, KCNMA1, KDM3B, KIF14, KLHL40, KLK5, LATS1, MAP2K1, MDFI, MRPL44, MTNR1B, NMUR2, PAK2, PEX14, PNP, PRKCB, PRKN, RAB13, RRAS2, SELENOK, SLC32A1, SLFN11, SLIRP, SMYD2, SOX11, TRPA1, TSLIG3A, YWHAE

Column: NIHMS1554664-supplement-Sup_DataSet_4.xlsx-GO_ADHD_FB-Unnamed_114
Genes (45): ANXA1, ARF1, ARL8B, ATP8A2, CALB1, CAMSAP2, CEP89, CHD2, CNOT12, DEAF1, EGR1, ELL3, GRB7, HOOK3, HSPD1, HTRA1, IMPA2, KLK6, KNG1, LAMP1, MAPK15, MYOT, NEU4, NMU, NOTCH1, PARP1, PAXIP1, PBK, PDE3A, PSME3, PTPN9, PURB, RAB4B, RARA, RNASEH2B, RNF113B, SLC25A15, SLC34A2, STC1, STX11, TAOK3, TFEB, THY1, TUT4, TWF1

Column: NIHMS1554664-supplement-Sup_DataSet_4.xlsx-GO_ADHD_FB-Unnamed_115
Genes (46): ACVR1B, ADIPOQ, AQP2, ATG4B, BBS9, CAMKMT, DHX38, DNAH7, DSCAML1, DZIP1, EPHB2, EPRS1, FER, GNAT2, GNG4, HMBOX1, IFIT5, IL2, JPH1, KIRREL3, LINGO1, LRRK2, MYOD1, OPN4, PCDH8, PDE7A, PIK3R1, PIK3R5, PITPNC1, PPARG, RELA, RGS14, RNF111, RPS11, SELENON, SELENOS, SLC30A3, SLC38A7, SORBS3, SPINT1, SRPK2, STC1, TDRD12, TSHZ3, VEGFA, VPS54

Column: NIHMS1554664-supplement-Sup_DataSet_4.xlsx-GO_ADHD_FB-Unnamed_116
Genes (46): ADRA1A, ALX1, AP2A1, ARF3, ARID5B, BBS9, BRIP1, C12orf76, CDK4, CHL1, DDX23, DTD2, EFNA1, EMX1, ERBB2, FAM86B2, FBN1, FZD7, GABARAP, GABBR2, HIKESHI, HMGCS1, IL6R, KDM6B, LGALS3, LMBRD1, MARCHF4, NACC2, NCAPD3, NDUFS4, NEK6, NT5M, PINK1, RAP2B, RGS14, ROBO1, RPL13A, SEPTIN7, SLC39A14, SLC7A6, TACR1, TRIM24, TRMO, TXNL4B, UTRN, WFS1

Column: NIHMS1554664-supplement-Sup_DataSet_4.xlsx-GO_ADHD_FB-Unnamed_117
Genes (46): ABCC1, ADRB2, AMT, ASAP1, BAG3, CAB39, DHX36, DLG5, DMPK, EIF4A3, FES, FEZ2, GOLGA4, GPC2, GPS1, GSC, GTPBP3, HAND1, HCN1, HCRTR2, HOXC9, IFT81, INVS, IRS1, KCNJ8, MEIS2, NEUROG3, ODF2, P2RY2, PDCL, POU4F1, PSD3, PTH1R, RAF1, RC3H1, RERG, RPS8, SEPTIN7, SRC, STIM2, THADA, TMEM100, VAV1, ZEB1, ZER1, ZNF804A

Column: NIHMS1554664-supplement-Sup_DataSet_4.xlsx-GO_ADHD_FB-Unnamed_118
Genes (46): ADGRB3, ARRB1, ATP6V1B1, BBC3, CD300LG, CLCN7, CXCL8, DCAF6, DNAL1, DOCK10, DSCAM, ECE2, EPHB3, FIGNL1, FOSL1, GAA, GHSR, GNL2, HDAC3, HEXA, HSP90B1, IFT81, ILK, LDLRAP1, MARCHF1, NSUN5, P2RX3, PCDH12, PIGK, PKN1, POLR1E, PREPL, PTPRO, RAC1, RAD17, RUVBL1, SETD2, SLC50A1, THY1, TTC21B, TXNL4A, VAX1, VPS13A, VPS28, WNT2B, ZIC1

Column: NIHMS1554664-supplement-Sup_DataSet_4.xlsx-GO_ADHD_FB-Unnamed_119
Genes (46): AGAP2, AHI1, APOBEC3C, AQP5, ASPSCR1, ATAD1, ATP1A3, BMP6, CCKBR, CHD9, CKS2, CMTR1, DNAH8, EXT1, FASLG, FGD5, GPD1, IL6, KNDC1, KNL1, LCK, MRAP, NKX6-2, NOTCH2, PAFAH2, PAM, PDGFRB, PHETA1, PIGM, PIK3CA, PIP5K1A, PTEN, QRSL1, RAB33B, RANBP2, RBPMS2, RPS6KC1, SF3B4, SLC7A5, SMARCA5, TPT1, TRMT10A, TTC21B, TTLL5, TYMS, UBXN1

Column: NIHMS1554664-supplement-Sup_DataSet_4.xlsx-GO_ADHD_FB-Unnamed_120
Genes (45): AGAP2, ANGPT1, AQP9, CALD1, CDC73, CES1, CFL1, CHRNA1, CLVS2, DDX10, EXOSC2, GPR27, GPR83, GREM1, GRIA1, GRIN2D, HMGA2, HOXB4, HPX, HTR2B, ING1, INO80C, IREB2, JUN, MEX3B, MZB1, NCF1, NCOA5, NEK1, P2RY12, PAQR5, PI4KB, QARS1, RAB17, RAC1, RHOB, SETD7, SHANK2, SLC8A2, SNRPG, STC2, TGS1, TMEM214, UBXN2A, ZYG11B

Column: NIHMS1554664-supplement-Sup_DataSet_4.xlsx-GO_ADHD_FB-Unnamed_121
Genes (45): ADAMTS1, ALK, ALKBH8, ANGPT1, ARFGEF2, ARID5B, ATG13, ATP8B4, BRDT, CALCA, CASQ2, DAB1, DAG1, DCPH1, DDX60L, DEK, EPB41, FAIM2, FBLN7, GABPA, HAMP, KNCN, MAP2K5, NOG, NOL11, PEF1, PIP5K1A, PPP3CA, PRKD1, PTAFR, RGS20, SKIL, SLC23A1, SLC26A2, SNRNP200, SOX5, SPINT2, SSPN, SYS1, TBR1, TCP1, THBD, TUBB2A, UBE3A, WNT1

Column: NIHMS1554664-supplement-Sup_DataSet_4.xlsx-GO_ADHD_FB-Unnamed_122
Genes (45): ARF1, ATP13A1, ATP13A2, CCN3, CDK15, CHRNA9, DCTN1, DQX1, EME1, ERCC6L2, FLCN, FOXO1, HCRTR2, HEATR3, HSPH1, INAVA, KCNJ2, LHCGR, MDM2, NOVA1, NR2F1, NSD3, NUP85, OCA2, P2RY1, PER1, PEX6, PHLDB2, PKD2, PNPT1, PRKCI, PSD3, RASGRP4, RPL27, RUNX2, SLC11A2, SLC26A5, SOST, SRC, TBX1, TBX3, TUBB2B, ULK1, USP6NL, WNT5A

Column: NIHMS1554664-supplement-Sup_DataSet_4.xlsx-GO_ADHD_FB-Unnamed_123
Genes (44): ARHGAP26, BAIAP2, BMPR1B, CA2, CABP1, CLVS1, DDX28, EIF4A3, ELF5, FKBP1B, GRK2, GSTO1, HES1, KCNE1, LIN28A, LUC7L2, MKKS, NLRP6, OBSL1, PBX1, PDGFA, PIK3CG, PLA2G1B, PLB1, POU4F2, RAB30, RAB5A, RBPJ, RCHY1, SERP1, SFR1, SLC34A2, SLC37A4, SNX2, SOX9, STRA6, TCP11, THUMPD2, TMBIM1, TRPV4, VPS51, WNT10B, WNT9B, ZFYVE28

Column: NIHMS1554664-supplement-Sup_DataSet_4.xlsx-GO_ADHD_FB-Unnamed_124
Genes (45): ACE, ADCY3, ADIPOQ, ANAPC2, APP, ARHGAP35, ATP6V0A4, CREB3L1, DBR1, DMTN, DNAH8, DTX3L, DYNLRB1, EDN3, EEF1AKMT1, EMP2, FOS, G3BP1, GBA1, GNG7, GOT1, HEY2, HHEX, HJV, IFT140, INSR, KCNN4, KIF18A, LARS1, MAP3K12, MED1, MISO1, PDE5A, PEX10, PIM3, PYURF, RAB1A, RIPK1, RPS24, RUVBL2, SLC6A20, UHMK1, VDR, VTI1A, WDR48

Column: NIHMS1554664-supplement-Sup_DataSet_4.xlsx-GO_ADHD_FB-Unnamed_125
Genes (45): ACTR2, ARL3, BBS2, BDNF, BICD1, CAND1, CAV1, CNOT6L, CWC27, DDX41, DNAI1, EIF2B4, ELP3, ETV6, F2, FEZF2, FGD3, GNA12, GNA13, GRK4, GRK5, HNMT, JUNB, LMNA, MAP2K5, MYLK3, NKX2-2, NPHS1, NPM2, PAX5, PCYT1A, PDE9A, PENK, PIK3R1, PTPN2, RAB39A, RAB6C, ROR2, SENP2, SLC17A7, SLC40A1, SLC60A2, SLC9B2, SYTL1, WNT10A

Column: NIHMS1554664-supplement-Sup_DataSet_4.xlsx-GO_ADHD_FB-Unnamed_126
Genes (44): AMIGO1, AP1S3, BIRC6, CC2D1B, CCAR2, CST11, DDX4, EGFR, EP400, F2RL2, FZD2, LGR5, MAD2L1, MAGEL2, MAP3K3, MINK1, MYH2, OVOL2, PACS2, PARN, PEX19, PTEN, PTH1R, PTPN6, RAB3IP, RHOF, SIX3, SLC1A6, SLC2A14, SLC33A1, SLC8A1, SNAPIN, SNX7, SPRY2, SRP19, SULF2, TBC1D10C, TFR2, THBS1, THUMPD3, TMOD3, TNFSF11, TUBA1B, WNT4

Column: NIHMS1554664-supplement-Sup_DataSet_4.xlsx-GO_ADHD_FB-Unnamed_127
Genes (43): AGXT, AKAP9, AKT2, ANAPC10, ATAD1, ATG9B, BACH1, BCL2L10, CHAF1B, CXCL12, DDX51, DHX38, ENKD1, GBA1, GLP1R, GSN, HNRNPU, HOXC6, IL6, INPP5E, IST1, ITGA5, KIF26B, MAPK4, MKKS, NARS1, NUP35, PEX13, PRDM8, PTK2B, RAB20, RAB5A, RB1, RPH3AL, SDC1, SLC60A1, SLC6A18, SMAD1, SYCP3, TGOLN2, THRA, TSSK2, WT1

Column: NIHMS1554664-supplement-Sup_DataSet_4.xlsx-GO_ADHD_FB-Unnamed_128
Genes (45): ADRA1A, ANXA2, ARFGEF2, ASZ1, CCR6, CDC42EP1, CDH23, CNTN4, CORO7, DEFB114, DFFA, DYNLRB1, EDN2, EPAS1, FANCM, HOXB7, HUNK, ITGAV, LEP, LYN, MOB2, MYG1, NKX2-1, NUP35, PCGF6, PDE3A, PGAP2, PLCB1, PMAIP1, PRKCI, PTRH2, PYGO2, REM2, RNF180, RSU1, SCOC, SHANK2, SIX1, SLC1A5, SLC29A4, SREK1, TARBP2, VSTM2A, YARS1, ZFP36L1

Column: NIHMS1554664-supplement-Sup_DataSet_4.xlsx-GO_ADHD_FB-Unnamed_129
Genes (42): AKAP9, AKT1, ANXA5, ATM, C7, CAPN5, CDC20B, CHCHD4, CLN3, CNTN2, COL2A1, CXXC1, DDX19B, DHCR24, DHH, DHRS3, EIF4A3, EPHX2, ETS2, FOXH1, GLIS2, GLRA3, GTF2F2, HP1BP3, HTRA3, MICU1, NOVA1, PDE2A, PER1, PI4K2A, RAB15, RAC2, RELA, RGS6, SLC35A4, SLC39A3, SLC4A2, SLC5A5, TBCC, TBR1, TIPARP, TUT4

Column: NIHMS1554664-supplement-Sup_DataSet_4.xlsx-GO_ADHD_FB-Unnamed_130
Genes (42): ADIPOQ, AKR1C1, ARFIP1, ATG14, BBS4, BRCA2, C12orf76, CCAR2, CCL7, CDK5, CREB3L1, DNAH8, DOCK4, EFL1, ELAC1, GLRA1, HOXD10, IAPP, KCNC2, KLF15, KLF4, LRRK2, MPHOSPH6, NMNAT2, PAK1, PDE4D, PDX1, PEX19, PLCH2, PLK4, PODXL, PRKD1, PTGDR2, RAB3A, SOD1, SOSTDC1, TRMT44, WDR77, XRCC6, YES1, ZC3H12A, ZNF385A

Column: NIHMS1554664-supplement-Sup_DataSet_4.xlsx-GO_ADHD_FB-Unnamed_131
Genes (41): ADORA1, AKT1, AMN, ASH1L, ATG7, BAG5, BBS4, CAV3, CCL8, CNST, DUS3L, EFNA5, GCM1, HCRTR1, HEYL, HOXB13, KCNJ11, KCTD16, KIF25, LEMD3, LRRTM2, MAP3K6, MTMR12, MYOD1, P2RY2, PRKCD, PTPN11, RAD54B, RHOT2, RNASEL, SETD9, SFRP4, SKP1, STOML2, TAS2R4, TMBIM6, TMOD2, TTBK2, TWF1, U2AF1, ZFHX3

Column: NIHMS1554664-supplement-Sup_DataSet_4.xlsx-GO_ADHD_FB-Unnamed_132
Genes (42): ABHD2, ADAR, AMER2, ARL14EP, BCL10, BLM, BTG2, CCL1, CCNT1, CCR2, CLASP2, CSRP3, DNAAF11, DPY30, DUSP8, FOSL1, GABRR1, GNAL, HPGD, IFT22, ISG20L2, ITLN1, KCTD8, KDM5B, MAP1LC3C, MAP3K21, MYO1A, NOL3, NPC1, P2RX2, PIP4K2A, RANBP3L, RC3H1, RGMB, RNF20, RTF1, SLC1A1, SS18L1, STC2, TAL1, TEKT3, TRIM44

Column: NIHMS1554664-supplement-Sup_DataSet_4.xlsx-GO_ADHD_FB-Unnamed_133
Genes (42): ADIPOQ, AJUBA, ARHGAP35, ARID1A, ARRB2, CA9, CARNMT1, CNTN2, CXCR4, DCAF1, DDX42, DPEP3, EGFR, EIF4A3, EML2, EPRS1, FOXJ1, GJA1, GRPEL2, ILDR2, JUN, LBX1, NIPBL, OPN1SW, PIGF, PLK1, POU3F2, PRKN, RAB40B, RBBP4, RHO, SELENOK, SELL, SMURF1, STX3, TARS2, TMEM79, TNNI3, U2AF1L4, VWC2L, YWHAE, ZFYVE19

Column: NIHMS1554664-supplement-Sup_DataSet_4.xlsx-GO_ADHD_FB-Unnamed_134
Genes (42): AIDA, AKT1, APBA1, APP, ARNT, ATG9A, ATXN10, AUTS2, BCL6B, BMPER, CA4, CHRNA6, CLASP2, DAB2, DSG4, DYNLRB1, FGF2, GAMT, GOLGA2, GPN2, HELZ, IMP4, INPP1, KNG1, NHERF1, NRL, PDE6G, PLEKHF1, POLR2D, RAMP3, ROBO2, S100P, SHH, SLC35C1, SPACA3, SRSF2, TCF21, THBD, TRPV1, TTBK1, TTBK2, YY1AP1

Column: NIHMS1554664-supplement-Sup_DataSet_4.xlsx-GO_ADHD_FB-Unnamed_135
Genes (41): ARFIP1, ASH2L, CACNB3, CIB1, CLDN16, DDX47, DNAAF11, DNMT3L, DUSP6, EGFR, FOXO3, GFI1, GRK1, HHIP, IL19, KCNA5, KLC1, LAMA5, LPAR1, MPPE1, NF2, NMU, NOD2, PBRM1, PER1, PEX2, RAB13, REN, RPS6KB1, SHH, SLC2A4, SMAD2, SNRNP25, SNX20, SYBU, TEX10, THY1, TRIM24, TRMT10A, UBAP2L, UBXN2B

Column: NIHMS1554664-supplement-Sup_DataSet_4.xlsx-GO_ADHD_FB-Unnamed_136
Genes (42): AKT1, ASCL1, ATP6V1A, C1QL4, CNN1, ERCC6, G3BP1, H2AZ1, HAUS8, IL2, ITPKB, ITPR2, KCNE1, LRRK2, MAGOH, MAPT, MCL1, MIS18A, NXN, OSR2, PAK1, PGM5, PIP4P2, PKD2, PXDC1, RHOBTB3, RIT1, RYR3, SCN1A, SHC3, SLC25A11, SLC35D3, SLC3A2, SLC6A18, SYK, TRIM28, TRMO, TUBGCP3, TULP4, UBE2O, VPS16, ZNF281

Column: NIHMS1554664-supplement-Sup_DataSet_4.xlsx-GO_ADHD_FB-Unnamed_137
Genes (42): ABCC3, ACKR3, ADA, ADIPOQ, ARF1, ARF6, ATF3, ATM, ATP7B, C1QTNF12, CEP57, COG5, DCC, FARS2, FOXN4, HAND2, HRC, HTR7, IRGM, MAEL, NAALADL1, NPHP4, OTUB1, PI4K2A, PTAFR, RARA, RPL30, RPL35, RTEL1, SLC30A3, SLC4A10, SOX11, SPP1, SPRY4, TRIM16, TSC1, TTLL9, TUBA4A, VPS54, WDR4, WFS1, ZNF326

Column: NIHMS1554664-supplement-Sup_DataSet_4.xlsx-GO_ADHD_FB-Unnamed_138
Genes (41): ARL8A, ATP9B, CDKAL1, CHTOP, CITED2, CLCN3, CWC22, DAND5, EIF2B2, EN1, FEM1B, FZD1, GLRA1, GRK6, KCNC2, NPHP4, NUP210L, OSTN, PENK, PIK3AP1, PLCG1, PLEKHA2, PTPN1, RAB8B, RET, RPS6, SCNN1B, SFRP2, SLC16A6, SLC26A6, SMARCC2, SPATA6, SYT8, TACR1, TAOK2, TRARG1, TRPM4, TUBGCP6, VMA12, ZC3H8, ZNF304

Column: NIHMS1554664-supplement-Sup_DataSet_4.xlsx-GO_ADHD_FB-Unnamed_139
Genes (41): ACTC1, ADRB2, AMN, AQP1, CDH8, CHMP4A, CNGA1, DRD1, FAAP24, FGF18, FRMPD2, GCM2, GREM2, HMGA2, INO80, INPP5K, LSM6, LYAR, MAP1B, MAP2K6, MSX1, MTCL1, NF1, NOLC1, NPHP1, PHIP, PLD4, PLXNB2, PML, RARS2, RDH10, RHOB, SGPL1, SLC8A1, STIM2, TAF8, TBXT, THADA, TNNT3, TTBK1, TYW3

Column: NIHMS1554664-supplement-Sup_DataSet_4.xlsx-GO_ADHD_FB-Unnamed_140
Genes (40): AHCYL1, ALKBH8, AP2A1, CALM1, CENPX, CGGBP1, CHP2, COG1, DHX30, FASLG, FFAR3, GAP43, GPR18, HENMT1, HNRNPK, ILK, KNSTRN, LHX4, LYPD1, NCAPG2, NHERF1, NTRK3, P2RX3, PDXP, POLR2K, PRKCA, RALB, RGMA, RPL8, SDK1, SLC27A4, SLU7, SMG1, SPAG16, SPATA6, TCF7L2, TNNI2, WASF3, WT1, ZNF675

Column: NIHMS1554664-supplement-Sup_DataSet_4.xlsx-GO_ADHD_FB-Unnamed_141
Genes (40): ADRB2, AP1G1, CA4, CCKBR, CKMT2, DCHS1, DRD3, EGFR, GABRA4, GRK5, GUCY2D, HNRNPK, HYOU1, IFI16, IRS2, KIF18A, KIF1C, NEXN, NKX2-5, NRG1, OPRL1, P2RY11, PNPT1, POLR3A, PRDM14, PRKAA1, RABL2A, RASGRP1, RBM15, RHBDD1, SALL2, SIPA1L1, SLC8A2, SMAD3, SPRED2, TGFB1I1, TTN, UBB, VAV3, ZFP36L1

Column: NIHMS1554664-supplement-Sup_DataSet_4.xlsx-GO_ADHD_FB-Unnamed_142
Genes (38): ARHGEF11, ATP8A2, BMP8A, CDK20, CLCN3, DZIP1, FBXL5, FFAR4, GATA6, GHSR, GRID2, HPX, KIT, LPAR1, MTUS1, NCSTN, NKX6-1, NOTCH1, NR4A2, NUP62, PDE2A, PRPF18, PTK2, RAB5A, RNF139, SERPINB7, SLC25A23, SMAD3, SNX32, STAT3, TCTN2, TEPSIN, TFB2M, THUMPD2, TMF1, TRPT1, VLDLR, WBP2

Column: NIHMS1554664-supplement-Sup_DataSet_4.xlsx-GO_ADHD_FB-Unnamed_143
Genes (38): ADAM17, APC, API5, BUB1B, CA4, CALCA, CASQ2, CDC16, DPY30, GATAD2A, GREM1, ITSN2, KCNJ11, KDM6B, LYN, NMUR2, NOG, NRG2, OSTN, P2RY1, PDE6B, PKIG, PLA2G4F, PRKCE, RASA1, RIT2, RPP38, S1PR4, SH3RF1, SHC3, SLC2A9, SLIT2, SMAD4, SNX31, TNFSF10, WDR12, XIRP2, ZNF148

Column: NIHMS1554664-supplement-Sup_DataSet_4.xlsx-GO_ADHD_FB-Unnamed_144
Genes (37): ACVR2A, ARC, ARL13B, ATP8A2, AVIL, CCR7, DMRTA2, GDF3, GNAT2, INTS14, IWS1, KIF1A, KIRREL3, MMUT, MPV17L, NFASC, P2RX2, PAN3, PCNA, PITPNA, PKD2, PLA2G2F, POMZP3, PTEN, PTH, RAB8A, SIN3A, SLC23A1, SLC2A7, SLC75A1, SMAD3, SMG1, SNRPD1, SNUPN, TCIRG1, WNT7A, ZNF589

Column: NIHMS1554664-supplement-Sup_DataSet_4.xlsx-GO_ADHD_FB-Unnamed_145
Genes (37): ABCG2, AHI1, CHRM3, CREB3L1, DYRK1A, EDN2, FGF17, FOXQ1, GLRB, GNA12, GSTM3, INHBA, KISS1, KLHL1, LMO4, LRIG2, MAP1S, MED21, MEN1, MERTK, NKX3-1, PPA2, PTPRN2, PYGO2, RAG2, RPL9, RPS7, SELL, SIX2, SLC11A2, SLC2A10, SRRM2, STRA8, TACR3, TMPRSS6, TRAPPC9, ZEB2

Column: NIHMS1554664-supplement-Sup_DataSet_4.xlsx-GO_ADHD_FB-Unnamed_146
Genes (37): ADGRL3, AMER3, ANXA5, AQP2, ARMC9, ATP13A4, ATP5F1B, BARHL2, BRAF, CAMSAP1, CDH2, CEBPG, CELF1, COG7, CPT1A, DZIP1, ENPP1, EYA3, FKBP1B, FOXO6, GAP43, GRIA1, HSPA4, INO80E, MALT1, MBD2, MMP19, MYH8, NFIL3, RAB19, RYR1, SACK1G, SF1, SYNJ1, TARBP2, TRMT44, WDR82

Column: NIHMS1554664-supplement-Sup_DataSet_4.xlsx-GO_ADHD_FB-Unnamed_147
Genes (36): ADGRB1, ANXA1, BMPR2, CDC40, CDX2, CFL1, COMMD1, DFFB, EIF4A2, FOLR1, GDNF, GOT1, GRHL1, HDAC2, INHA, ITGA2, ITGB1, KIT, LYPD1, MTG1, MYBPH, NABP2, OPA1, PINK1, PKHD1, PKIA, PLA2G4D, PRDM9, RAB31, SLC24A2, TBX19, TRPV4, TRPV5, TSGA10, TUBGCP2, VWC2
